Paper: PMC10110964
Source: Rummagene, which extracts columns of genes from supplementary tables. Genes are given as human symbols even where the study used another organism, and not in the table's order.

Column: fonc-13-1166894.nxml--Characteristic
Caption: was found to be significantly higher in lung cancer patients than in controls ( **Table 3**)  The positive rates of TAABs in lung cancer patients and their age-, gender- and -smoking-history-matched healthy controlsP53PGP9.5SOX2GAGE7GBU4-5MAGEA1CAGE7-TAABs
Genes (6): DDX53 GAGE7 MAGEA1 SOX2 TP53 UCHL1
